Gene lists read by software from the paper's tables and supplementary files (Rummagene). Names were converted to human gene symbols, whatever the organism studied; row order is not kept.

Genes (28): AARS2, ABHD12, ALDH18A1, ANO10, ATL1, CACNA1A, CACNA1G, COQ8A, CYP7B1, DOCK6, ELOVL4, ERCC4, EXOSC3, GBE1, GOSR2, ITPR1, KCNA2, KIF1C, SACS, SCN8A, SH3TC2, SLC2A1, SPAST, SPG11, SPG7, SYNE1, TMEM240, WFS1
Column: v1.xml-TABLE_2-Gene

Genes (33): ADAR, ATP13A2, BICD2, CLCN1, CLCN2, COQ2, EIF2B3, EIF4G1, ELOVL5, FOXRED1, FUS, GBA2, GRM1, HEXA, HTRA2, KCNC3, LAMA1, MYH14, PAX6, PEX6, PNPLA6, PSAP, SACS, SAMD9L, SPG11, SPG7, SPTBN2, SYNE1, SYT14, TDP1, TPP1, TUBB4A, USP9X
Column: v1.xml-TABLE_3-Gene

Genes (15): AARS2, CAPN1, EIF4G1, FARS2, GBE1, LRSAM1, PUM1, SLC20A2, SPG11, SPG7, SPTBN2, SYNE1, TGM6, WFS1, ZFYVE26
Column: v1.xml-TABLE_4-Variant_summary

Paper: PMC7182470
